Paper: PMC11676954
Gene lists read by software from the paper's tables and supplementary files (Rummagene). Names were converted to human gene symbols, whatever the organism studied; row order is not kept.

Column: nutrients-16-04417.nxml-Table_1-Primer_Name
Genes (11): ADAMTS5, IL10, IL6, MMP13, MMP3, MMP9, PTGES, PTGS2, SOX9, TIMP1, TIMP3
